Paper: PMC3392036
Source: Rummagene, which extracts columns of genes from supplementary tables. Genes are given as human symbols even where the study used another organism, and not in the table's order.

Column: v1.xml-Table_2-Gene_Name
Genes (24): AGPAT2 BMAL1 CLOCK COMMD3 COQ7 EEF2 FOXO4 GPX4 GSR GSTA4 HOXB7 HSF1 LEPROT MT-CO1 PAPPA PMCH RAE1 SDHC SST SSTR3 TOP3B UBA52 UCP1 ZMPSTE24
